Source: Rummagene, which extracts columns of genes from supplementary tables. Genes are given as human symbols even where the study used another organism, and not in the table's order.

Genes (100): AIFM2, ALOX12, AR, ARNT, ATM, AUP1, BAD, BHLHE40, BHLHE41, BMAL1, BRAF, BTG1, BTG2, CABIN1, CALM1, CAMK4, CHAF1B, CLOCK, CPLX1, CRK, CTHRC1, CUL9, CUX1, DAZAP2, DET1, DPH2, EGFR, EHD1, EIF4A3, ELOA, EMID1, ETV1, ETV5, FAS, FOS, FZD2, FZD5, HDAC8, HM13, HSPA1A, JMJD6, KCNK1, KIF26B, LLGL1, MAGOH, MAP3K3, MDM2, MDM4, MITF, MST1R, MTOR, MYB, MYO5B, NOP14, NPAS2, NRIP1, NUPR1, NUSAP1, OS9, PAX2, PAX6, PAX8, PDIA2, PDX1, PERP, PIAS3, PIAS4, POU2F2, RAB3A, RANBP2, RANGAP1, RBM15, RPA2, SESN1, SH3BP4, SIN3A, SIX3, SIX6, SKA1, SLC17A7, SLC18A2, SLC18A3, SLC32A1, STEAP3, STK40, SUMO1, SV2A, SYT4, TCF7L2, TFAP2A, TMED4, TP53BP1, TP53I3, TP63, TP73, TRIB3, UBE2J1, VAMP2, WNT5A, WWOX
Column: 41598_2020_72988_MOESM1_ESM.docx-0-Gene_Symbol
Caption: Charolais x Limousine (R_Cont_3) and one from the second study with the Simmental heifers (R_Sim2_**1**)  Supplementary Information

Genes (100): AASS, ABITRAM, ACADS, AK1, AMBRA1, ARF5, ATG14, BECN1, BRCA1, CAB39, CCN1, CD5, CDCA5, CTBP1, CTNNA3, CTU1, CWC22, DAPP1, DDX19B, EDEM1, EGFLAM, ETFA, FAM162A, FGFR1, FMR1, FOXA2, FXR1, GHITM, GOLPH3, GOLPH3L, GPR143, HADH, HDAC8, HSD17B10, IL17RD, IVD, KIDINS220, KLF3, MYH1, NGF, NRIP2, PDE4A, PDS5A, PDS5B, PGRMC1, PHLPP2, PIK3CA, PIK3R1, PIK3R4, PLCG1, PPARA, PPM1G, PPP2R5B, PRKCI, PTPN11, PTPRF, QKI, RAD21, RAP1A, RBPJL, RBSN, REC8, RUNX1, RXRA, RXRB, SLC35A2, SMC1A, SMC1B, SMC3, SNX1, SOD1, SOX13, SOX6, SPRY2, SRRM1, STAG1, STRAP, SUCLG1, SUFU, TBC1D5, TBKBP1, TLE2, TLE3, TLE4, TLR9, TOB1, TP53, TPTE, UBE2E2, UBR7, ULK2, USP43, VPS29, VPS35, WAPL, WDFY1, WDR48, ZBP1, ZEB1, ZKSCAN3
Column: 41598_2020_72988_MOESM1_ESM.docx-0-Gene_Symbol_1
Caption: Charolais x Limousine (R_Cont_3) and one from the second study with the Simmental heifers (R_Sim2_**1**)  Supplementary Information

Genes (49): ACADM, ARL5B, BHLHE40, CCNG2, CHAF1A, CLK2, COL26A1, COP1, CTBP2, CTU2, DIDO1, DUS2, EBF4, FN3KRP, FRS2, FUNDC2, FXR2, GLB1L, HACL1, HHEX, MYH10, NEIL2, PAXIP1, PIK3C3, PPIC, PPP1R42, RARRES1, RIN3, RNF19A, ROR2, SCG5, SEL1L, SKA2, SLC35A3, SMARCAL1, SMPD4, STAG2, SUCLG2, SYT1, TLE4, TMEM45A, TP53, TRIB1, TSPAN6, UBE2I, VPS26B, WDR20, YWHAQ, ZSCAN12
Column: 41598_2020_Article_72988.nxml--Gene_symbol
Caption: Table **2**  List of the 50 endometrial genes identified as biomarkers to determine pregnancy status around day 7 of the estrous cycle in the Bos taurus cattleTP53PPICYWHAQSMPD4CTBP2TLE4HACL1SMARCAL1TMEM45ANEIL2ROR2FXR2DIDO1WDR20SEL1LCHAF1AZSCAN12STAG2SUCLG2BHLHE40RIN3PPP1R42COL26A1SLC35A3HHEXCLK2DUS2RARRES1VPS26BFN3KRPFUNDC2PAXIP1RNF19AFRS2GLB1LCTU2MYH10SKA2CCNG2TRIB1ACADMPIK3C3RFWD2SCG5SYT1EBF4UBE2ICLECL1ARL5BTSPAN6

Paper: PMC7550564
